Source: Rummagene, which extracts columns of genes from supplementary tables. Genes are given as human symbols even where the study used another organism, and not in the table's order.

Genes (2159): TEDC2, ATPAF1, APBB1, WDR18, DUSP28, SRSF5, PSRC1, PARP1, CUTA, MAPK15, PDZD7, PEX1, PPP1CB, COG4, TPM1, TMED9, MCRIP2, CCT8, TRIM45, MUS81, P2RX4, LTC4S, DPY30, CDC45, RPS3, ZNF655, HAUS5, SMYD2, CYP1A1, SH2D3A, CELSR2, POLD1, PRAM1, FAHD2B, SLC25A3, FANCI, NRBP2, NT5DC2, TRIM28, COPS6, ARHGAP35, EIF3B, EPB41L2, MUTYH, BRF1, FADS3, DNAJC4, PA2G4, PIGQ, YY1AP1, SF1, GPAA1, DCAF13, USP20, RPL14, ELMOD3, ESPN, RPL8, SNAP23, SCARB1, COPG1, GRB7, TIAL1, SMIM7, COTL1, RRM2, MAN2A2, PMM1, RAN, PGD, U2AF1, CNKSR1, MTCH1, UAP1L1, TMEM59L, NOC3L, ABI2, BAP1, ACADVL, TRIM33, CLUH, DYNC1LI1, ECM1, PLXNB1, MXD4, NR2C2, EPCAM, CHD4, PRR14, MCOLN1, ATP1A3, IFT140, SPATA20, NCKIPSD, RBM5, NPTN, RRAS, FXYD3, RPSA, RBFOX2, GAS2L1, PSMD2, YDJC, SORBS3, SOD2, VPS37A, B4GALT3, AASS, TMEM179B, CTPS1, RPS25, ANXA4, PPP2R3B, MMS19, CIAO1, MTMR1, ABHD14B, SLC17A9, NDUFV1, PLEKHM2, TGFB1I1, NDUFB10, PSMC3IP, ZNF37A, ZFAND2B, BICD1, REPS1, CASP2, PRR11, RBMX, PHB1, P4HTM, MPP2, STK16, ELAC2, GGA2, DDX11, TAF6, DNAJB2, SSH3, RGP1, S100A13, FAM241B, PTGES2, SERBP1, RNF181, DNAJA3, TYMP, USP11, BCKDHA, DHRS1, BCL3, OXSM, ATG4B, PPIG, GTPBP3, EDRF1, PPP1R16A, PIH1D1, DDX5, RUFY1, TATDN1, ACP2, EML2, COQ8B, BLTP2, DPP9, SLC6A8, NAPRT, DENND6B, ITFG2, CETN2, ATP2C2, NUDT8, UBXN1, CYB5A, PROSER3, CNBP, ZBTB35, RPL18, BIRC5, WHR1, ACTB, GDPD3, PRICKLE4, MAPK7, MRPS34, ZDHHC23, NSFL1C, NONO, NT5C3B, EFNA1, GSTK1, ELAVL1, SLC25A23, FASTK, MPPE1, WDTC1, CEACAM19, MYL6, SNRPE, CCDC57, INTS3, TRNAU1AP, BCAM, DHX8, EME2, PSME1, SLC33A2, AKR1B1, UROD, PRKAG1, MYH14, PLEKHG4, BRD9, PTPN18, SLC38A7, HMGN2, GNL1, TTLL3, LFNG, NDUFAF7, WDR90, CENPV, CLN3, SMTN, NIP7, SLC29A1, CLK4, ZWINT, DNAJC2, XAB2, UNC50, SBNO2, AMT, BSDC1, RFNG, SNRNP70, PHB2, CYB5R1, SUN2, ATP5F1D, AP1M2, EED, HNRNPA1, C1orf35, ANXA3, MED10, ABCB6, GPATCH4, CCP110, SMPD4, SEC31B, HEXA, IRAK1, EIF3D, ILKAP, SMOX, PDZD11, GTF2H2C, SEC24C, PLPP5, EFEMP2, DDX24, TMEM141, ACAA1, CSRP1, TBC1D20, WDR55, MAGOHB, FAM219B, CHTOP, SRSF1, EFCAB7, CGB7, CORO7, LPCAT4, KCNN4, POLR3H, SYVN1, MPV17, SYTL3, B4GALNT4, MAP7D1, FAF2, GPAT2, C1orf174, XPOT, P4HA2, SUPT6H, PLPBP, AZIN2, MAZ, ABL2, HES6, SH3BP2, EIF2B4, IPO4, IMP4, TUBA1A, MLF2, KRT8, PSMD4, ARHGEF18, CDK20, GRK2, HNRNPA2B1, SBF1, NOP16, KLC1, FAM193B, TTC14, RPL3, ERBB3, NELFCD, RMND5B, DCAF15, SERAC1, SLC25A37, PRMT2, MSRB1, ARHGAP33, GNB1L, MCM3AP, ZNF3, PCNX2, TRPM4, SLC12A4, KRT15, ANAPC5, EBNA1BP2, EEF1A1, MTUS1, EWSR1, TSPAN17, PKN1, NARS1, TJAP1, ARHGEF16, TMEM129, NAA25, C5orf63, LSM8, DDX56, ZSCAN31, MIF4GD, KIZ, DSN1, ANO9, TNFAIP2, PCBP2, PAQR6, MEGF6, MIIP, TMEM184A, CNOT3, RECQL4, MTPAP, TRMU, RBM25, TMEM259, NPAS2, SLC5A6, TMEM120A, FAM50A, POR, NPHP4, ATXN7L2, RPAP1, BPTF, TKFC, RGS2, RPLP1, PGAP2, ZNG1A, RPS27L, UBE2Q1, POMGNT1, NECAB3, LSM1, RSL1D1, ASXL1, CD164L2, PYCR2, HNRNPC, IDH3B, MORF4L1, F12, SLC25A1, FAM3A, MSL1, MICAL1, PBLD, SPHK1, RPS6KB1, CPSF7, LRRC46, TGOLN2, HK1, FCHSD1, LIMS2, JUP, RNF213, SIGMAR1, FSAF1, C1QTNF12, FBF1, CRTC2, DHX57, ARHGEF4, OSGEPL1, HAUS7, MYBBP1A, TSPAN4, VMA12, ZNF383, MLXIPL, BMAL1, CLIC3, CENPT, RBBP7, LMNA, AFTPH, BICD2, CLCN2, FDXR, ARTN, MTF2, ANKLE1, CNPY3, AP5Z1, HDAC1, EXOSC2, TXNRD2, SH3TC1, PRG2, KCNAB3, MTO1, CLEC16A, TBCA, KDM3A, EXOSC10, EXOSC9, MAD2L2, DDX23, HMBS, SLC35A2, MAP3K12, ARL2, RPL18A, CAPN2, RPS27A, NPRL2, MAP3K7, ECI1, MYO7A, CSNK2B, RINL, ANKRD52, AGER, TUBG2, AHCY, GALT, CTC1, ANKHD1, SF3B1, REC8, FXYD5, VPS28, ASL, WDR11, RCHY1, MROH1, ALAD, HNRNPLL, FYCO1, EXOSC8, NPM2, ZDHHC5, GPATCH2L, CSK, CCDC180, GTPBP4, HPS4, COASY, RNF40, TINF2, TSLIG3C, HAT1, MAMDC4, TM7SF2, TCIRG1, USP34, FXYD1, SSRP1, NPM1, CDK16, THOP1, NDRG4, HTRA2, POLG, MRPL23, TUBGCP6, ADGRB2, ZNF276, SLC38A10, RBM41, ZFPL1, BAZ2A, HMGN1, ZNF653, KIAA1217, ARL6IP4, ZPR1, ENKD1, PIN1, ITGA2B, VARS1, ADPGK, GBA1, TMEM107, NPEPPS, HSF1, LPIN3, CCAR2, SHISA5, POLRMT, RPL31, TNNT2, DMAC2, DMKN, MAPKBP1, SLC25A39, PPM1F, MTA2, NUP160, NACA, PHF20L1, NUDT17, EEF1D, TTC5, ARL16, RPS29, TMEM33, ALKBH6, MROH6, LDHD, TCF25, RPS11, MGAT4B, C1D, IFI30, ACAD11, ABCB8, ILF3, CFAP20, SHARPIN, PAX6, SLC26A6, DDX18, EPS8L2, FOXK2, HID1, ADARB1, POLR2F, PLCB2, DNASE1, ANKRD13B, KANK1, ZDHHC4, PLXNB2, RSRP1, ANKHD1-EIF4EBP3, ZMIZ2, ZNF48, METRN, TK1, MYO9B, LEMD2, KLF4, PREX1, IL11RA, ZNF335, RWDD2B, LIMD2, HERC5, ADA, CD55, SLC3A2, NAA40, ABHD17A, DECR2, RGL2, SPRYD3, ISYNA1, ADAM9, KLHDC4, SCNN1A, ZFAND1, RNPC3, STK11, YBX1, CPSF1, PDCD2L, ARAP1, NT5C, ST3GAL1, ARHGDIA, MYO18A, AHCYL1, PNPT1, NUBP2, RHBDF2, WAC, NOP56, DHPS, MUC1, CHRD, CSNK1G2, RPS8, PIEZO1, LUC7L, VPS11, NARF, FBXO9, GAPDH, DELE1, RUVBL2, PTPN21, RPS13, ARHGEF19, NRM, SNRNP48, G6PC3, RPS9, PWP2, CDC23, EBF4, AKT1, PSMF1, RRP8, ECSIT, PIGH, CCDC150, XRCC1, PSMD11, METTL2B, RHOT2, WBP1, REV1, NDUFS3, SUPT7L, MRPL53, QRICH1, GGT1, ILF2, DCAF7, PAXX, TROAP, NUP35, GIGYF1, PCSK4, ATG16L2, PIAS3, CDCA3, MED25, BAX, UHMK1, FANCA, RAD52, CARM1, PHF19, SLC25A11, ZSWIM7, MITD1, SPAG4, PPDPF, PSMD13, DHX37, ARID5A, AQP3, ARF5, MECR, DNPH1, TPR, HES4, TMEM42, MANBA, EEF2KMT, NUP85, KDM2B, STARD3NL, NEMF, ATG13, UBE2D2, DPH7, ABCC10, UBQLN1, LUC7L3, SPACA6, TIMM17B, ERGIC3, HEMK1, YBX3, BCS1L, IGSF9, TRA2A, NFKBIA, MICALL2, ATXN2L, HAGHL, PMF1-BGLAP, ASIC3, CLK1, DLG1, AKT2, TMEM191C, DDX51, SSR4, PPP4C, MSLN, NUCB1, EXOC3, CDK5RAP3, CAPRIN2, OPLAH, NAGPA, ACCS, FLAD1, CCDC157, TMEM91, HNRNPM, MFF, USP14, AMDHD2, GET4, PREB, CYC1, IER2, TOP3B, TMEM222, PCYT2, PQBP1, MRRF, RNPEPL1, CDIPT, TAF1C, ZBTB7B, AQR, GRIN2C, LTA4H, SLC2A6, RPAIN, GCDH, APBB3, RASSF7, DGAT1, EHMT2, STAT2, UBE2T, STK40, COMMD3-BMI1, SULF2, STARD3, PMPCA, CD46, TRIM41, MAPKAPK2, ADCY6, PSMC6, CREB3L4, SNX15, LRCH4, PSMC1, DENND5A, ST7L, PAFAH1B3, PTTG1, PARP9, POMT1, RPL41, PFKM, ULK3, GPS2, SMARCA1, GLT8D1, STAT6, CPT1C, PLK3, RPL9, TSEN54, LPCAT3, DEF8, ALDH16A1, FLOT1, PSMB4, BUB1B, IMPDH2, ATG4D, SELENOW, WDR74, TLE5, RASL10A, DNTTIP2, CD74, RPL32, FGFR1, CERS4, METTL3, PIDD1, PSME2, RHOC, DPH1, TBL3, HLA-B, ARGLU1, PHIP, RPS5, DHX38, ITIH4, PICK1, FARSA, LTBR, PPME1, E4F1, NOL3, SHKBP1, GON4L, ZBED11, THAP7, LSS, MMAB, MED17, HSPG2, HNRNPA3, SLC75A1, CARD9, METTL25B, BEST1, RELA, SOCS2, ECH1, ATAT1, COMMD7, HLA-C, MKRN1, COL9A3, WDR45, GPAT4, ESRP2, TMEM147, UBE2D3, NDUFS7, COL7A1, STX18, GALE, CFAP119, UBXN6, TMEM208, MRPS22, NFE2L1, VASP, HLA-DOB, CHCHD7, TTC8, PRAME, DNHD1, FHIP2B, EIF4G1, PRPF38B, LPAR2, CCDC28B, PLEKHJ1, HSF4, TSEN2, ARHGEF40, SNX17, URM1, TFAP4, NGDN, TRIP10, SREK1, TRMT112, POT1, NDUFA13, MCRS1, TP53, NUP62, DUS1L, NPC1, DYNC1I2, PFDN5, BCL2L1, RABGGTB, NIT1, ACBD4, KRT19, TRAPPC4, GALK1, CD79A, COPS5, ZGPAT, HLA-F, PIGO, HNRNPH1, SELENOM, KLC3, SEC14L1, UBR1, CYTH2, HADHA, RPRD1A, RPL37A, TONSL, ZZZ3, DGCR8, RPL23, COMTD1, FXR1, CDK10, PCIF1, ADGRE5, UFC1, CCS, STAMBP, TMEM25, YWHAB, USP21, KRT18, WDR81, PRRG2, TRABD, UBXN11, MOCS2, PABPC4, PPP1R7, PIGS, ZBTB17, RPS6KB2, RPUSD3, NSMCE1, CHKB, AKAP8L, ALPK1, EEIG1, TSC2, CD276, STX10, SELENOS, ALG10, MFAP2, FLNA, NCAPH2, MCM7, MCM10, DRC4, RHPN1, CIZ1, TAMM41, GMPPB, BTNL9, NR1H2, CPNE3, ACTR1B, NXF1, METTL26, NR2C1, ZNF248, CLCN7, RAB3IP, LMNTD2, RNF215, CTU2, RUSC1, RPL36, RPS20, SETX, RABGGTA, MAP2K2, INTS8, PLEKHA1, ACAD9, EDC4, GCH1, ITGB1BP1, POGZ, NCKAP5L, PLD2, PER1, PPFIA3, U2AF1L4, RBM10, DERL2, RLIG1, PTGES3, CDC40, BHLHE40, MAF1, EIF4B, RELT, ZNF593, NSMAF, NECAP2, VAMP8, RAD23A, MAP2K7, EMD, THOC6, RIOK3, GLYCTK, RPS21, AP3D1, TMEM175, DYNLL1, EIF5A, CDC123, MYH7B, C6orf136, KANSL2, RPL10A, MAT2A, RTF2, SPAG5, TSPAN1, SNAPC2, CDCA5, RPGR, C11orf98, MOSPD3, KCNK7, RIOK1, PODXL, MDK, RPS18, COX19, RBM4, NOL11, INPPL1, SH2B1, BTF3, VDAC2, RHBG, VPS16, WDR6, WDR54, CFAP410, CAD, MAN2C1, CRIP2, CLPTM1L, ARHGEF17, TMEM138, MVD, FIBP, ITGA3, UCKL1, MYD88, NCF1, CD82, TPCN1, ZYX, EGLN2, DXO, RIPOR1, CC2D1B, SLC4A11, PBXIP1, TMEM191B, ECHDC2, SNRNP25, GRSF1, CPNE1, SLC4A2, TNS2, NEIL1, DHX30, NAGK, EIF3G, MPDU1, NOP2, FTH1, SEMA4B, SFI1, RPS7, RBM8A, NUP88, DDX55, SETD5, PSMD12, ITPRID2, GGH, SCAMP2, RPS4X, RBM39, TRAPPC2L, TMEM98, SMARCC2, PHF1, SRRM2, LRRC41, XPO5, PABPC1, COMMD4, ANKZF1, IFT172, HNRNPH3, FLNB, CCDC14, PNPLA7, NCF4, ZDHHC13, EGFL8, TTC19, ANKRD11, EEF2, DDB2, USP39, EPS8L1, LCN2, CARS1, RASAL1, GIT1, VPS13B, GLG1, RAB26, ZFC3H1, ZNF215, NUMA1, IRF5, MAP3K6, TAF15, CRELD2, HNRNPDL, QTRT1, YBX2, OAZ1, SAP30BP, FBXO2, ADM, LZTR1, LAMP1, ADGRF1, GPX4, HEXD, USP8, PHKG2, FSTL3, UNC119, TRIOBP, UBE2I, FCSK, SLC35B1, PIGP, BRMS1, BUD23, WDR19, DRAP1, HDAC6, KAZN, RMC1, PLK2, SIRT2, PPP1CA, SLC44A2, MT1X, SIRT6, SPEG, PFKL, ZNF232, MRPS7, MST1R, NOSIP, ENOSF1, ZFYVE26, WDR73, SHFL, ABHD11, RPS17, ZNF75D, MFSD2A, ZNF76, GNL3, DDX39B, UPF1, NDRG2, ORC2, TNFRSF25, MYL6B, FMNL1, CALM3, ACAD8, WWP2, NELFE, MACROD1, RPL27A, TMEM80, CEBPZOS, PSMA6, SDR39U1, BDH2, TNFRSF10B, PNKP, KTN1, GMIP, WRAP73, TMEM79, MAN1B1, HYOU1, UCK1, BRAT1, POLE3, GAK, POP5, COMMD3, DMPK, TCOF1, MRNIP, HIP1R, DRG2, LIN37, TCTN1, BAG6, GATD1, TFAP2A, PSMG3, INTS11, MLX, RABL6, ECI2, DVL1, DPP7, PPIL2, SYNE4, PNPLA6, CARS2, CYBA, MCAM, GPI, COX5B, YIF1B, LRPPRC, RPS15, PRDX5, RPS24, ARFGAP1, RPL38, CREB3, GPRC5C, TEPSIN, ATP6V0B, ENY2, ATPAF2, KRR1, ELF3, NUP54, NCAPG2, PDIA4, ORAI1, AKIP1, CORO1A, ACP6, APEX1, NDUFA10, THAP3, ACTR10, ZSCAN2, PISD, HMG20B, ABCD4, GMPPA, CDC37, JMJD8, RPP21, PTK7, TSTD1, SCRIB, SRRM1, CTSA, GOLGA2, PRIM1, DOCK6, RAB29, RNF31, DPF1, RGL3, MRPL38, OLA1, IDI1, DCXR, TTC31, RPL17, TSEN34, DDX41, CCNDBP1, CSTPP1, ARHGAP4, KRTCAP2, UBL5, SETD4, TCF3, CACNB3, USP16, INO80E, YIPF3, POMZP3, HSPH1, BCKDK, CCNB2, ABHD16A, MED23, GTF2F1, PGAP3, IFT27, SLC37A4, RBCK1, C1QTNF6, HSP90B1, KLC4, GFUS, PSMD8, CPT1B, ZMYM5, OBSL1, DGKZ, RBM3, NDUFV2, PET100, ITGAE, MED13L, STK36, NPEPL1, OTUB1, C8orf58, PINK1, CLMN, RRP12, AXIN1, IFRD2, MOK, NDUFS2, C20orf96, DALRD3, BOC, IL32, ADCK5, RSRC2, INVS, SETDB1, PKD1, SKIC2, TSPYL2, DDX19A, INPP5J, BMP1, FTSJ3, MAPK12, CCHCR1, MRPL20, COX4I1, DCLRE1B, MCM9, HERPUD2, PCYT1A, EIF4A2, ANXA5, MAPK8IP3, DDX39A, SAT2, HRAS, NR1H3, PAIP2, KLHL21, ELMO3, COP1, PSMC4, TLE2, PXMP2, OCIAD2, PLEKHG3, NCLN, DAP3, GATD3, FUS, NAA10, AFMID, ELMOD2, RNF126, FDPS, HDAC7, GNPTG, ELOVL1, CIRBP, L3MBTL2, ITGA5, DGCR2, TUBGCP4, H3-3B, VAMP1, MAGED2, COQ6, CCDC90B, LAT, PAF1, FLII, PNN, KLHL35, RPL13, RP9, TCEA2, FAM133B, KLRK1, CALR, APBA3, FASN, HSPA4, WDR83, MICAL2, MRPS18C, RAVER1, JTB, LIME1, OVGP1, B2M, TAF9, PITRM1, RPL36A, IFT43, ALKBH2, ITGA7, TPRN, NEK9, TAP1, CDK4, PDHB, NSMF, ZNF333, TUBA4A, ZNF317, STIP1, COQ10A, ALYREF, SGSM3, SUGP2, SHMT2, PNP, LTK, FXYD7, CCDC88B, DEDD, EIF4A1, RANGRF, CCNL2, ACTA2, LSM5, CSNK1D, TIMM21, LMF2, YJU2B, SLC22A5, AACS, ALS2CL, IP6K2, PTMA, RHOF, TUFM, CELSR3, KLHDC2, PPM1M, RPL26, VWA7, XPNPEP1, KDM5D, ATF4, CTDNEP1, PPP1R35, HSPA9, ETHE1, RABAC1, ABCA2, CALCOCO1, DENND4B, DDX17, GPS1, KCTD13, SPIN2B, SRSF7, RAB4B, SIRT7, CWC15, GABARAPL1, LONP1, MKNK2, B4GALNT3, TACO1, DVL2, RACK1, USF2, MOB2, ATP13A2, SF3A2, EIF5, DDIT3, ASPSCR1, MINK1, TOMM40, PPP2R2A, TGFB1, MRPL4, ABCA7, ZSCAN25, HECTD3, DDX27, HACL2, ZBTB21, ADPRHL1, ELMO2, CANT1, NABP2, PRCC, CLK3, DKC1, ESPL1, PCGF1, CHRNB1, USP5, COL1A1, IBTK, PRSS8, METTL23, GSDMB, GGA3, GNAS, MRPS18A, NMRAL1, RHBDF1, DNAJB12, SLC2A9, LPCAT1, EIF4G2, DCTN2, NCOR2, APEH, FNDC4, QDPR, CENATAC, PRPF39, SSH2, SLC35H1, TMEM41B, TUBB6, CYB5D1, MRPL55, IL17RB, BTN3A1, COL12A1, HMGA1, UNC93B1, SRP14, DHRS2, LLGL1, PPP5C, SART1, SSB, STING1, MRPL2, ANKS3, MEN1, HGS, LYPD3, SNF8, CD151, CARD8, SRA1, UBC, A1BG, PAK6, RNF123, PRRT3, RETREG2, VPS51, HEMK2, TYK2, HDGF, SPCS1, ALDH3B1, OXA1L, MLST8, IFT22, RPS27, IQCC, BTN3A3, PTPRM, MYRF, SAFB, PNISR, KMT5C, CAPN10, FBL, CFAP298, PGGHG, ORC6, MAT2B, NDUFA3, ING4, PRRC2A, NME9, GNB2, IRF7, RPL7A, ATP5MC3, USP15, MLXIP, VIM, MICU2, CAPG, HSD11B1L, CHD2, TCF7, CPNE2, EML3, ARRDC1, TPP1, WDR97, CRELD1, CASKIN2, NOL8, CWC25, KHSRP, RPL35, KDM5C, GBA2, SSBP4, NIT2, ACVR2B, NKAPD1, GPR108, SLC2A4RG, POFUT2, OSBPL7, TFPI, CKAP5, FKBP2, DPM2, HSH2D, NME4, RDH13, ERCC2, DPAGT1, GDI2, KLF6, TRAPPC6B, RPLP0, LAMA5, NFKBID, LSR, MAEA, PCK2, MBD1, SLC39A9, RASGRP2, SLC7A6, EMG1, BICDL2, STOML2, SIVA1, DFFB, NPR2, DPP3, GARIN5A, NOXO1, KLC2, BECN1, PRP4K, PTBP1, MRPL28, INPP5E, SLC41A3, HYI, SLC20A1, WDR12, TPM2, ACTR3, THADA, PI4KA, TASOR2, RNF214, WRAP53, PLSCR1, UGP2, KRI1, TMEM218, B9D1, ARRDC2, CEP95, CHMP2A, TMEM132A, GPC1, RNF220, CHCHD5, NKIRAS2, GSTZ1, DBN1, RELL2, TMEM161A, RPL12, IDH3G, KIF22, SLC25A45, EIF1, TMC8, CCNP, FGD3, MCUB, RAB24, NAT9, HCFC1R1, ELP5, HAX1, HSPE1, MOV10, FTSJ1, RPS28, ADAMTS10, RANBP3, FHOD1, LYST, DUS3L, MED8, PITPNM1, CDK1, C4orf36, DGKA, SRSF4, PICALM, AMD1, MXD3, YIF1A, PIP4P1, TPPP3, PRC1, GTF2H4, USE1, SMARCD3, ACD, ROMO1, POLR3GL, DNAJC11, ZC3H18, UQCRC1, UBA5, PTPN6, IL17RC, ENO2, MACF1, ARF1, EEF1B2, TMEM94, TOX4, VEGFA, TRPT1, CNPPD1, GTF3C1, SFT2D1, ITSN2, COX7C, RPS3A, ARL8A, RPP30, SLC27A1, HLA-A, TECR, ITPA, P3H3, STXBP2, GGNBP2, LRRC57, ZNF692, HTT, ABCF3, GNG5, BBS2, ABTB1, ZC3H14, RPS26, MRPL52, TDG, CLTCL1, PIP5KL1, RNF167, DVL3, UNC45A, TMEM116, STRN4, ATP13A1, LYPLA2, PSMC5, PRPF31, DDX46, POLR2I, IK, ETV4, SEC14L2, DEK, NICN1, NOC2L, HDAC3, SLC52A2, CERS2, HFE, DCTN1, PLOD3, TUBA1B, OS9, NADSYN1, PRICKLE3, CCDC78, RPL4, CARD19, NUDT5, NOTUM, CACNA2D2, PPP1R18, DBNL, VPS52, REX1BD, RPS16, PDXDC1, TFR2, SLC16A3, ILK, MTA1, PRKCSH, BBS1, NSUN5, HLA-DMA, PDCD6, XPO1, DMAP1, PML, MTG1, C2CD2L, KAT8, PSMA1, IARS1, PPOX, NSD1, ARFRP1, STX4, CREBZF, NEURL4, GTF2H2, NOB1, LIG3, HDAC10, NPHP3, FAHD2A, CASP4, PRPF40B, LLGL2, WDR24, MAP4K1, TSNAXIP1, WWC1, ACOX3, LRTOMT, ARPC3, SFSWAP, TNK1, RPL10, PYCR1, DDX47, MDP1, MTMR11, CDCA7, DNMT1, ZFYVE19, CEP131, COG2, CYP27B1, CDK11A, DMTN, TRAF4, NUCLEOLIN, SPINT2, ZNF598, NEDD8, CRACR2B, CDK2, C21orf58, RPL13A, ERCC3, KIF12, RAD9A, UBA52, PACS2, SLC6A9, ATF3, OGFOD2, SCYL1, IRF3, FBXL6, ARAP3, SSX2IP, ROBO3, PCCB, SUN1, TMX2, SYMPK, NPDC1, ANKRD13D, THUMPD1, FSCN2, AMZ2, VARS2, GTF3C2, VCP, PPIA, POMT2, CD63, YJEFN3, PTGR2, CRB3, MATR3, MLKL, EIF2A, GRINA, AAAS, GUK1, LSM7, RALGDS, SEMA3B, CDC16, CKB, SYTL1, REEP5, ZNF7, ORMDL1, PLCD1, ATAD3B, NR2C2AP, TMA7, ZNF789, ACP1, GORASP1, EFTUD2, ACTG1, C8G, SGK1, COPS3, CCDC159, SMPD1, DHRS13, REEP4, ELOB, EIF2B5, FRMD5, RCCD1, ID1, DCBLD2, GRN, POGLUT2, SLC52A3, POLR2G, PRMT1, DYNC1H1, BOP1, TIMP2, TRIP6, PNPLA2, E2F4, CSNK2A2, ISCU, CLIP1, POLM, PRMT5, METTL17, DCAF11, ENDOV, SAT1, PCBP4, PTPRF, EIF3M, KLHL17, SPSB3, NECAP1, RANBP1, TAOK2, ZSWIM8, BPHL, PILRB, RPS2, RPS6KL1, ARHGAP23, RNASEK, STUB1, FAAH, STMN1, GLI4, RPS15A, ATG16L1, DHX9, RTBDN, MAN2B1, TRIM27, MAGED1, WAS, RBM45, CROCC, CUEDC1, PSMB10, LAMB2, ANAPC2, EPHA1, PAN2, ANXA6, TBC1D10A, RNH1, CLASRP, RXRB, NAP1L4, TAF1D, NBEAL2, ARHGAP27, GLYR1, ARMC10, HIRIP3, PTPRS, TRMT1, GSDMD, ITGB4, ERCC1, POLR1C, KCNH2, CAPN1, MIB2, UBXN4, EIF6, F11R, TSLIG2, AAMP, CDC42BPG, SETD6, CRIP1, FNBP1L, IRF9, GGA1, VPS26C, KLK1, ATP5MC1, DDR1, FDX2, YARS1, KATNB1, OST4, ASCC2, FBXW5, ARHGEF1, TMC6, NISCH, LDLRAP1, UFD1, COQ8A, ATRIP, PSMA4, BRD2, CCNK, AP1G2, NAGS, EPHB6, GADD45B, AP2M1, EME1, XBP1, PPIE, MSANTD3, MYO1C, TIMCC, FAAP20, CXXC1, UQCRQ, BDH1, FBRSL1, AREL1, MT1E, WDR46, SLC67A1, AUP1, RBIS, RMP64, ABCC3, HDLBP, GATB, MFSD12, NOP53, CDC42SE1, ARHGAP45, IFT122, TBP, RPL27, MZF1, FZR1, TIMELESS, PCCA, GMPR2, SNRPA1, PLEKHN1, SHOX2, ANKRD54, H2AZ1, CLPP, BRPF1, RPL28, OTUD5, SNRPB, P3H1, UBE2M, HOOK2, PELP1, TRMT6, NME3, RPS12, PORCN, LARP1B, ZNF446, PHPT1, RBM6, C1orf159, RNF44, AKNA, RELB, CLU, PTCD3, LDB1, CHTF18, CDK18, CNTROB, OCEL1, PCSK7, CCDC24, SMARCE1, DZIP3, NDUFS8, JMJD7-PLA2G4B, GTPBP2, MTX1, PPP1R12C, NUDT22, MAP4K2, BAIAP3, TLCD3A, THOC1, GCA, PLXNB3, TMEM52, HINT2, LARGE2, TINAGL1, IZUMO4, RPL30
Column: Data_Sheet_1.xlsx-Sup_Tab2_RI-geneSymbol
Caption: μg/ml of the extract, followed by RNA extraction, and RNASeq and differential gene expression (**Supplementary Table 1**)  Click here for additional data file

Paper: PMC7580256 (part 4 of 4)
